Paper: PMC5450152
Gene lists read by software from the paper's tables and supplementary files (Rummagene). Names were converted to human gene symbols, whatever the organism studied; row order is not kept.

Column: 13073_2017_436_MOESM5_ESM.docx-0-Gene
Caption: >80% posterior probability of inclusion in the model with statistically significant effects (i.e., the 9**5**)  The eleven-SNP model coefficients, odds ratios with 95% Bayesian confidence intervals and posterior inclusion probabilities. (DOCX 15 kb)
Genes (6): ALOX5AP MAGI2 MBP PTPRT SLC1A4 UVRAG

Column: 13073_2017_436_MOESM2_ESM.docx-0-Table_A2_1_The_35_prioritized_candidate_variants_analyzed_in_Step_1_of_Stage_I_analysis_presented_in_Table_2_main_manuscript_3
Caption: Copaxone response. Models were estimated using SVS software, version 8.3.0. A four-step analysis (Table **2**)  Candidate variants and genes from stage I of analysis. (DOCX 17 kb)
Genes (21): CD86 CEP55 CRTC3 CTLA4 CTSS CYP24A1 CYP26C1 DTNA HLA-DRB1 HPSE2 IL12RB2 IL7R MEX3C NOL4 NPY PTPRT SET SLC14A2 TAC1 TAP2 TNF

Column: 13073_2017_436_MOESM2_ESM.docx-1-Table_A2_2_The_30_genes_analyzed_in_Step_2_of_Stage_I_analysis_presented_in_Table_2_main_manuscript
Caption: Copaxone response. Models were estimated using SVS software, version 8.3.0. A four-step analysis (Table **2**)  Candidate variants and genes from stage I of analysis. (DOCX 17 kb)
Genes (26): ALOX5 CCR5 CTLA4 CTSS DNAJC13 ERAP2 FAS FOXP3 GRIK4 HLA-DRB1 IFNAR1 IL10 IL12RB2 IL13 IL1R1 IL7R MBP NOL4 NPY RRN3 SLC14A2 TAC1 TAP1 TAP2 TNF TRB
